Paper: PMC10808239 (part 1 of 8)
Gene lists read by software from the paper's tables and supplementary files (Rummagene). Names were converted to human gene symbols, whatever the organism studied; row order is not kept.

Column: 42003_2024_5790_MOESM4_ESM.xlsx-1_CNV_lost_at_Chr6-Unnamed_0; 42003_2024_5790_MOESM4_ESM.xlsx-1_CNV_lost_at_Chr6-gene_name
Genes (381): PPIL4, NMBR, PPIL6, RNASET2, IL22RA2, ZBTB24, CALHM4, PHACTR2, SF3B5, IGF2R, MRPL18, MCHR2, CEP85L, SLC18B1, CALHM6, RIPPLY2, SMOC2, UBE3D, PLEKHG1, AIG1, TBPL1, IPCEF1, SIM1, TTK, PLAGL1, TTLL2, MPC1, GRM1, KIF25, POU3F2, RARS2, SMLR1, MTCL3, UBE2J1, BCLAF1, HS3ST5, ATG5, SCAF8, FOXO3, HECA, SEC63, MCM9, PDSS2, MAP3K5, CNKSR3, FAM162B, RAET1L, QRSL1, DACT2, C6orf118, SYNJ2, TAAR2, PM20D2, PCMT1, CLDN20, TULP4, PEX7, SLC22A1, GABRR2, BEND3, VNN1, FAM120B, TMEM244, PEX3, MTRF1L, ZC2HC1B, UST, RNF146, TXLNB, OLIG3, COL10A1, FRMD1, SYTL3, RSPO3, CD24, CCDC170, REPS1, ASF1A, VNN2, SLC22A2, NT5E, PREP, FIG4, NOX3, TMEM200A, TNFAIP3, MYB, PLG, STX7, LRP11, CGA, C6orf58, KLHL32, AFDN, SMIM28, EZR, PPP1R14C, MAP3K4, PNLDC1, MOXD1, GJA1, L3MBTL3, FUT9, TAAR1, CCNC, IBTK, SASH1, MAP3K7, ADGRG6, GPR6, KIAA0408, CEP162, RSPH3, AKIRIN2, VGLL2, ULBP1, MAN1A1, HACE1, OR2A4, ULBP2, TAB2, ERMARD, FBXO5, LIN28B, USP45, CCR6, TMEM181, HDAC2, ARG1, CCDC28A, ENPP3, ADGB, CALHM5, SCML4, CLVS2, CNR1, SHPRH, UNC93A, TIAM2, GPR31, ESR1, TSTD3P, KATNA1, ARMC2, TMEM242, FBXO30, FBXL4, HTR1B, HINT3, REV3L, HBS1L, LYRM2, SPACA1, AFG1L, TSPYL1, SLC60A2, MAS1, SNAP91, RPS6KA2, SESN1, EPM2A, POPDC1, PRDM13, MRAP2, CCN6, AHI1, RAET1E, RFPL4B, HDDC2, PNRC1, SAMD3, TUBE1, ARID1B, MTFR2, ANKRD6, ZNF292, TAGAP, QKI, HEY2, CDC40, THEMIS, GTF3C6, ELOVL4, SERINC1, TAAR5, PHIP, ENPP1, ECHDC1, EPHA7, RNGTT, GRIK2, PTPRK, IRAK1BP1, MYO6, TAAR6, RTN4IP1, STX11, MARCKS, AGPAT4, PRR18, CTAGE9, SOD2, RWDD1, SENP6, ABRACL, TCF21, FUCA2, THBS2, DCPH1, CITED2, SGK1, COQ3, PNISR, RAET1G, RWDD2A, GJE1, CEP57L1, CCN2, TRDN, TAAR8, SERAC1, SUMO4, AKAP7, FNDC1, ZC3H12D, SLC35A1, TPD52L1, PRSS35, SMPD2, KPNA5, DCBLD1, SH3BGRL2, NUS1, WDR27, ADAT2, DOP1A, PACRG, RFX6, MEI4, LPA, TPBG, RGS17, MYCT1, CENPW, SRSF12, RPS12, GJB7, SLC2A12, DDO, ME1, SYNE1, UFL1, RMND1, TRAF3IP2, TRMT11, SFT2D1, TBXT, TSPYL4, LCA5, TAAR9, MAP7, SLC22A16, NCOA7, MTHFD1L, AKAP12, FABP7, GINM1, NKAIN2, TFB1M, SLC22A3, ROS1, NDUFAF4, PSMB1, ORC3, FAM229B, HEBP2, RAB32, SOBP, PKIB, RSPH4A, SMIM8, C6orf163, SYNCRIP, PDE7B, BCKDHB, PDCD2, PLN, DYNLT2, SNX14, METTL24, RNF217, LTV1, PRDM1, GABRR1, STXBP5, CRYBG1, WTAP, AK9, ECT2L, GPR63, PERP, SAMD5, LAMA2, ZUP1, CFAP206, TBP, OSTM1, ARFGEF3, PHF10, DSE, SMPDL3A, NUP43, ASCC3, FAXC, TBC1D32, MED23, EPB41L2, NR2E1, SLC35F1, UTRN, CDK19, FYN, TRAPPC3L, SLC16A10, NT5DC1, MMS22L, TENT5A, PBOV1, OPRM1, IYD, LAMA4, FRK, GJA10, DYNLT1, SNX3, ALDH8A1, AMD1, TBX18, VIP, MANEA, HIVEP2, RPF2, CASP8AP2, ACAT2, PDE10A, GPRC6A, IFNGR1, VTA1, ARHGAP18, HSF2, GTF2H5, PRKN, EYA4, PGM3, IL20RA, NHSL1, DLL1, GOPC, MICAL1, POPDC3, IMPG1, CEP43, HTR1E, HMGN3, BACH2, CYB5R4, TCP1, FAM184A, MDN1, C6orf120, MTRES1, SLC35D3, FHL5, RRAGD, ZBTB2, ULBP3, CD164, ZDHHC14, LATS1, WASF1, SNX9

Column: 42003_2024_5790_MOESM4_ESM.xlsx-2_CNV_gain_Chon2_Chr19-Unnamed_0; 42003_2024_5790_MOESM4_ESM.xlsx-2_CNV_gain_Chon2_Chr19-gene_name
Genes (31): U2AF2, ISOC2, CCDC106, ZNF274, ZNF581, IL11, NAT14, LENG9, CHMP2A, RPS5, TRIM28, ZSCAN18, ZNF667, PPP1R12C, EPN1, PEG3, ZNF524, ERVK3-1, CDC42EP5, RPL28, ZNF544, TNNT1, ZNF580, UBE2M, ZNF444, HSPBP1, UBE2S, ZNF579, SLC27A5, MZF1, LENG8

Column: 42003_2024_5790_MOESM6_ESM.xlsx-1_Clusters-Unnamed_0
Genes (2116): GALNT1, TCEAL2, PHIP, CLEC2B, PPP1R18, BAMBI, PRDX4, WASL, AMOTL2, ITGB5, RPL3, FAM89A, LSM8, FASTKD4, C12orf57, EGLN1, TMEM204, CISD2, HAX1, MIDN, RACK1, AURKB, COX4I1, PSMA4, NOL3, ARHGDIB, DYNLT1, GTSE1, CALR, SREK1, PHF19, ALDH3A2, CDCA5, SEC23A, SSPN, SMAP1, SIRAL2, TM4SF1, ATP1B1, CBX3, ABI1, FNIP1, CCNI, TRIP6, ERP44, FARSA, HIGD1A, CCL5, PAPPA, HBP1, PDGFRB, RNASE1, TAFA5, PTRHD1, CTSH, ITIH5, AK6, ELN, TMEM183A, ABL2, SDC2, TOLLIP, NFIX, POLR2C, ATP5PB, ADI1, H2AX, TRAPPC2L, RPL35, MID1IP1, GTF3C6, DDX42, MTFP1, TNFRSF10B, ETFB, EPAS1, RTRAF, ECSCR, LMO4, ARID4B, BUB3, LOX, TROAP, PSMD14, TIPE3, CNN2, CARD16, HSPB6, TRAPPC1, RNF13, HEBP2, LRPAP1, CCL20, HNRNPH3, EIF3E, MAFK, ZDHHC9, PSMG1, SHC4, FBXO2, PLPP5, FIBP, IQGAP2, POLR2L, MND1, DPYSL3, BROX, RAD21, BGN, OS9, GAS7, ASF1B, DPCD, LIX1L, PERP, RBBP6, CSF2RA, PNMA5, GPC4, MAP1B, THBD, VAV2, NDUFB4, ALKBH5, MRPL14, COTL1, CENPW, SSBP2, CTNNB1, MRPL34, GNS, KCTD5, KMT2E, ZNF385B, PIM1, CCNO, GLRX5, INAFM1, SRRM2, EBP, RPL17, SND1, RPL15, RILPL2, STOML2, MGLL, CCL28, ASPM, TMBIM1, DNAJC1, YBX3, SFT2D2, GLRX, CDT1, FOXM1, COL1A1, ERCC1, DNAJB6, KARS1, TENT5A, NIFK, TRPV2, PNO1, PLIN2, SIVA1, ZNRD2, TPM2, ZBTB16, EIF3L, GADD45G, LYRM4, HLA-DRA, PARP1, CTSK, POGZ, LEF1, CTSL, EMC3, IGSF6, SAR1A, CENPU, PITX1, SPRY2, SLC13A5, AMD1, RPL29, DSE, PPP1R1B, BCAP31, IRF2BPL, PER2, TXNIP, HMGB3, FKBP10, CORO1A, PRKAR2B, TECR, TYRO3, FADS1, SHMT2, SSBP1, COL11A1, PSMD7, IFNAR1, RAB4A, SLAMF9, AKR1B1, DAAM2, TMEM179B, MRPL37, IDS, GPSM1, ITPRID2, CCZ1, ARMC10, REXO4, BRK1, TANK, CAV2, TMCO1, RPL14, LCAT, BDH2, OTUD1, NUDT14, ZFP36L1, LILRB4, PHLDA2, PSRC1, HPGDS, PCBD1, PLXDC2, BEX5, NAV1, SIRPA, CD53, BHLHE40, FLCN, CHPF, UBE2D3, IL1RN, USP22, RBM39, PSMB2, RAD51AP1, COX5B, FBLN2, CD55, C16orf89, TMEM119, NFATC2, MED13L, LYNX1, TSPAN13, RPL31, RASSF4, NUDT4, GNPNAT1, YOD1, ZCRB1, SERTAD4, RBMS1, ECM2, QKI, NUDT2, RASGRP3, MFSD1, DEDD2, NCOA4, LAMTOR1, SRA1, EGR2, APP, NUF2, CDCA4, CCL3, COPZ2, PEA15, PCSK1N, KYNU, CDK4, DPY30, CYP1B1, DNAJC4, KDM3B, ZFP36, GOLPH3, CXCL2, YIPF2, PTTG1IP, PHGDH, JADE1, KANSL1L, SERPINB5, NANS, AURKAIP1, VSIG4, FABP5, ATP5MC2, SRPX2, ARL2, NUDC, MYLK, REX1BD, EBNA1BP2, EPDR1, MATN1, METAP2, ANPEP, LY86, MAPKAPK2, DTD1, THEMIS2, CDIPT, C1QC, AP1S2, TMEM98, PNISR, LGALS3, IL10RA, AFF4, ZNF622, TMX2, CMIP, PDCD6, SSR1, WNT11, RACGAP1, HCST, NSFL1C, DUT, RNF144B, CD300A, CHID1, CMPK1, UACA, EIF5, VAPA, EZR, SLC16A10, TPRKB, WDR83OS, USP16, CD4, SMIM26, SOD3, CXCL16, CSGALNACT2, EIF1B, CRIM1, TSPAN3, SURF2, RABGGTA, SURF4, MPZL1, FAM107B, UGDH, CH25H, TOP1, TRABD, CLTA, HAPLN1, RPL21, LOXL4, CDC37, LDHB, NAA38, GINM1, RTN4, OTUD7B, URI1, RABGGTB, HNMT, CAPZA1, GET1, PPT1, IDH3G, TMEM248, SNX5, MZT1, TMEM147, TMEM120A, SERINC2, IAH1, ACIN1, CTSB, HS3ST3B1, RAB5C, COPZ1, SUMO3, CD79B, NIBAN2, BSG, UGP2, DDR2, LIMS1, VMP1, TBC1D17, PTPRC, ZBTB43, FOLR2, GOT1, FERMT3, IRF8, NDUFS7, MRPL18, RPN2, ZFAND1, TRMT6, PLCD1, TUBGCP2, RBBP7, CHMP3, SPTSSA, METTL9, BABAM1, GRB2, MTPN, C19orf12, C1GALT1, SEL1L, MLPH, TMEM11, HMGN3, RPL18A, BAZ1A, NDN, MMP9, CSPG4, YBEY, CERCAM, TSPYL2, RARG, TMEM219, OPTN, COMMD9, SLC35E4, SERPING1, MRPS21, CMTM6, SF3B2, RNF181, ATP2B1, SUPT4H1, ITGAX, EIF4A3, MBP, PTS, SHC1, MLEC, BIRC3, PLAAT3, SLC25A36, ARPC5L, LAMB2, TRIM47, G0S2, KLF5, PAPSS1, EFEMP1, PSMD12, HJURP, LMAN1, SGK1, ERF, CITED2, NT5C3A, HLA-DQA1, TOP2A, OSBPL1A, C1QB, FAM180A, KIF22, CENPE, EVA1C, PHB2, TIMM10B, TUBB6, MAGOH, ATP13A3, ZFAND5, SCO1, RAP1A, RAB32, MAPK1IP1L, ITM2A, SLC11A1, S100A16, HAPSTR1, FCGR3A, RBM23, PLK1, TP53I11, HMMR, ADGRG6, HNRNPUL1, ID4, CFAP298, B4GALT1, FKBP8, ELP5, DAZAP2, FGL2, HSBP1L1, TMPO, ACP1, SDCBP, BMP7, WDR33, FCGR2A, ACP5, TNFSF13B, SNRPA, SLC25A4, PA2G4, PDLIM5, AMPD3, R3HCC1, PPP1R14B, HAVCR2, KAT5, STXBP6, SLC14A1, CYSTM1, MSANTD3, SPCS1, CTTN, LGALS9, RPS4Y1, PDGFRA, NDUFB2, SEC62, HACL2, TMEM9, GLB1, B4GALT7, ATP5MC3, CDC42SE1, MTMR11, CCL4L2, EMC2, ABI2, PPP3CA, PRR5, RPS10, ATP8B2, UBE2N, HIF1A, MSI2, SERPINA1, ACTR3, CHST8, EIF2S1, RRS1, S100A9, STK17B, CREB3, LEPROT, CHST3, CKAP2L, RGS1, RPL34, UNC93B1, BRI3, SKIL, TNFAIP6, FXYD6, TNFRSF11B, NFE2L1, GGH, SLC29A1, RBM3, TIPARP, GK, A4GALT, HABP4, RPS25, IRF1, DNER, KPNA2, SDF4, MIEN1, SRPRA, LCP1, GDI1, HAGHL, RAPH1, HIP1, PDGFRL, RPL12, TOB1, KDM6B, HMGN1, SMAP2, TAPBP, MAD2L1, COQ10B, SAC3D1, CHLSN, CAPN2, ZBTB20, TCEA3, PSMB8, ANXA4, RPLP1, ASH1L, MAOB, FSTL3, RGS19, TMED2, GNG11, ELOB, DLX4, FAM13A, KCTD12, CDC42EP3, SNX9, PSME2, MCUR1, TIMM50, MATN4, COLGALT2, CSF1R, PDIA6, FOXA2, KLF7, B9D1, MYO1E, HLA-DQB1, POFUT2, RAB10, TIMP2, CYB5A, MAGEH1, COL27A1, TREM1, FKBP5, YIF1B, CTSF, EMG1, TOX4, TOR1AIP2, FAM174C, ILK, RALBP1, KRABD1, WIPF1, YIPF4, PTPN14, NCK2, HNRNPU, EXOC3, MIMS2, UFD1, TMEM50B, BAG1, COPA, ENPP2, TMEM14C, CALB2, CD9, ABLIM3, CYB5R3, JUND, GORASP2, HBEGF, GUSB, KLF9, ZNF331, ERP29, NRP1, IL1R1, PIN1, SKA2, C11orf58, KIFC1, SLC39A14, CD84, TMEM42, SPR, NARS1, PIGS, PYCR1, FNBP1, IFITM1, PDCD4, PGLS, TGOLN2, FLII, MPRIP, ITGAE, DNAJC19, C11orf96, DPP7, BOK, RBP4, NDUFA8, COX10, CD37, PTPN6, UBE2C, ASPN, PPP1R16A, CIC, PKMYT1, EPS8, H2BC21, NAP1L1, AGA, TPBG, PLAU, RNF149, TMEM220, SNRPG, TRMT112, CSRP1, RAET1L, AZI2, CDCA3, YIF1A, MPP1, HSD17B11, ZNHIT1, UPP1, B3GNT7, ZBTB7A, CCND1, NME1, ABRACL, TYROBP, P3H1, FHL3, PABPC1, ARL3, MKI67, TXNL1, RPS3A, RALA, FOXN3, ISYNA1, ATP5F1C, TMX1, CDC42EP1, FST, NDUFB7, UBE2H, SFRP4, ST3GAL4, PEPD, GNA13, ARL5A, ATPAF2, STX8, CLTB, SMAGP, PRDX5, ADAP2, C9orf78, RAP1B, FHL1, UBE2B, GAS6, TNS1, HCFC1R1, RPL32, SAMD4B, MBD1, KIF23, MYADM, SAFB2, CCNL1, ESYT2, TMED1, CCDC124, RPS21, PSMD13, MDH2, NGDN, SLC35B2, RND3, DHCR7, DGUOK, COPS3, RALY, GTF2H5, RPL11, GPR137B, GPC6, HAPLN3, HDDC2, FCER1G, UBXN1, TPX2, GFPT1, CCNB1, PLEKHA5, GSN, YWHAG, TSPO, SERPINH1, TK1, SLC12A4, ADAR, RPL27, TTLL7, CD74, CNPY2, PPIB, MTURN, RBFOX2, PCLAF, TBCB, CHCHD2, PPIF, MMP1, SCPEP1, PSMC1, NMB, EDIL3, DLX5, CPXM2, KIAA0040, POP4, CD82, CHI3L2, TTC3, C1orf21, OST4, TMEM101, TPST1, RAI1, SMTN, UBE2E3, VAMP2, JAM2, CDC20, AK1, AXL, TLE5, GATAD2B, SEC11C, BCL6, WDR4, DYNLRB1, RAP2B, SOCS2, TSPAN6, MRPL49, ENSA, VDAC2, PRR13, IKBIP, TYMS, UQCRQ, HES1, RSU1, CSNK1A1, NOP10, DAB2, GMFG, CSNK1E, LIPA, MYL6, SMPD1, NCKAP1, IFRD1, GLIPR1, EMP2, DTYMK, YIPF3, FBL, MS4A4A, MKRN1, KLF13, BAX, ETF1, SUN2, UBA2, LTBP2, H4C3, OTOA, MAP3K13, VWA1, TTC1, FADS2, RBFA, SRSF6, TPR, SH3PXD2A, ENHO, RPS20, GPN1, TNFAIP3, TOMM40, SRGAP2B, SNRPF, NDUFAF2, TRIB1, RPS23, ERGIC3, KIF20B, NOSIP, UNC5B, FLNB, MEF2D, PTPA, AGTRAP, DUSP14, FAAP20, POLR2G, CCT6A, PPA1, OGFRL1, AIDA, MFAP4, KLHDC2, TCEAL9, TES, NRN1, RPL27A, CISH, VAMP8, IFITM5, HSPB8, FRMD4B, NLRP3, PLAGL1, RPL5, FOSL2, SGCE, STC1, SLC43A3, TMEM47, TRA2A, COL4A2, NFIC, PCBP1, RPL8, PRDM1, DOK1, SWI5, SEMA3B, PIGL, XRCC6, PELI1, HRCT1, GHITM, STX7, NUCB1, NDUFA3, RHOT2, IL32, PSMC2, BCAS2, NFIA, CD83, WDR26, CHD2, ERLEC1, KISS1R, TIAM1, ATP5PO, TMEM43, RALGDS, EMX2, FCGR2B, ITGB1, TXN, PRKAG1, TIMM44, RPL13, POLD2, CYC1, LST1, BARD1, RBMX, JTB, PACSIN2, GPR183, SQOR, ZNF593, CCDC34, THBS1, MT3, FBXO7, RPA3, PRELID1, ANKRD11, HLA-DQA2, PDK4, SLC38A3, ARL6IP4, DHRS7B, MAP3K8, EMP1, FOXO3, DYNLT3, APOD, ADAM9, PIM3, ARRB2, H1-0, MCFD2, PEBP1, PCMT1, PSAT1, PCNP, GPR153, FNDC3B, LY96, TMBIM6, PRC1, WFDC2, WHRN, PCOLCE2, TUBB2A, PLEK, TMEM97, TMEM38B, CDKN1C, AP1B1, FBXW5, ELOVL1, ATP5IF1, DNAJB2, PRKCZ, RFK, PCOLCE, ZFYVE21, SERP1, SP100, CRYAB, CNFN, CSTA, RPL9, STAU1, ATP6V1H, UHMK1, CSTB, UXS1, THAP7, CXCL8, ZNF385A, PBK, CENPF, ANXA2, RASGEF1B, DDX1, IFT57, FOSB, PSMC3, INSIG2, SET, SPOCK1, TMED4, ITGA11, C1orf56, PPP1R12A, SYT8, NDUFS4, COBLL1, HM13, ARHGAP5, PPP1R3C, COX6B1, GID4, SPSB1, CD68, HEXA, ANKRD37, BEX2, MCL1, METRNL, SOX4, SLC2A1, COPS8, TUSC3, GLO1, ALDOC, VASN, NDUFB11, SHISA5, SNF8, FAH, ATP6V0B, ATP6AP2, KIF14, ACTA2, ARRDC1, KDELR2, CHMP2A, CZIB, MAPK6, RPF2, RNF213, INSR, RPS19BP1, CCL3L1, SNAP29, C1QA, STK17A, GPSM3, PFN2, BAD, DCTN3, COX7C, FNIP2, TAX1BP1, CBX6, ATRAID, TALDO1, RRAGA, TNFRSF14, CHD9, ZFHX3, ATP5MC1, TAF1D, BID, HINT2, UBXN6, LITAF, CD46, ARHGAP11A, LYN, CMTM3, KDELR1, RPL26, MRPL54, SNN, MGAT1, MS4A7, PET100, PARVB, TUBG1, IL18, NEK2, CXCL3, CSNK2B, FAM120A, SRPRB, PLD3, TLK1, RPS28, HLA-DPB1, ACSL1, DHFR, CCT5, EBPL, CYTL1, CAMLG, TAX1BP3, C1orf198, KLF6, LOXL2, TTC19, PSMA3, STK26, MMP23B, SLC26A2, KCNK6, UBE2J1, DDX21, PXMP2, TMEM176B, SEC61A1, FRMD6, EXOSC5, CBFB, JAG1, TSSC4, CAMK2N1, ANLN, P3H3, EDF1, TAOK3, CCDC71L, SRM, COPS2, LACTB, GOLIM4, NAXE, APOE, LPAR6, SQLE, HNRNPC, PPDPF, HNRNPAB, EEF1A1, SINHCAF, HSPB1, CDK1, UQCRB, RCN2, OCIAD1, ITGBL1, BEX4, PDCD5, SBDS, CHMP5, PRKAB2, ZWINT, NCOR1, NRM, COX14, SCN1B, GTF2F1, SEC61B, TSC22D1, ATP6V1G1, SH3BP4, CPEB4, CCNA2, GNAQ, CCT4, EGFL7, TAF12, CRELD1, CAMTA1, PTH1R, SMCO4, PAFAH1B3, COL16A1, TNFAIP2, RPS3, ETS2, XPOT, NMT2, RBM11, ARL8A, WSB1, TCF25, SCD, RPL39, CA2, ENTPD2, PRPSAP2, CFLAR, POLR2I, FERMT2, SURF1, KRT18, RAC2, PLEKHF1, ELK3, DNASE2, SPINT1, ARSI, ENTREP3, MGAT4A, C3orf70, TRAF4, RNF145, LRP1, RPLP2, GCC2, CRTAP, RPL23, SLC39A1, HLA-DPA1, TMEM63A, C19orf53, MMP2, DMAC1, SLC52A2, CEP55, PMP22, DNAJB11, CRLS1, HPCAL1, CTSS, AP3D1, MRPL57, BRMS1, PGAM1, MVD, WIPI1, RBCK1, LENG1, MXD1, SMOC2, BTG2, BCL2L12, ATP6V0D1, HCLS1, UQCR11, PSMB3, IFITM2, NEU1, CNN3, PRDX2, BZW2, LARP1, SECISBP2L, SLC25A38, DNAJB4, PHLDA1, ITSN2, KNSTRN, PTGER4, MRPL23, DYNLL1, CELF2, SGTA, MCM7, FLOT1, SIL1, ANGPTL2, TWIST2, HDLBP, PDLIM4, NR3C1, GOLM2, SNRPC, EID1, STK4, IMPDH1, SLC44A1, CD48, UPK3BL1, TRIR, PIK3R1, IL17B, RPL35A, ELF1, CBR1, NACA, FAM43A, C1QTNF1, USP12, TNFRSF1B, CNIH1, RNASEH2C, H3-3B, MEF2C, CENPA, COA8, MAP3K2, FGF7, BANF1, TPD52, DIXDC1, SPCS2, ATP6V1C1, TNS3, MXD3, TPM1, ANKRD9, PALLD, PHF1, SRI, UCP2, IGFBP5, TSTD1, PEX10, SMC2, USE1, ZNF385D, C1orf35, SPG21, LAMC1, C1orf54, CHRDL2, EIF4B, SAMSN1, COLGALT1, CAPNS1, SPOCK3, RPS15A, LRRC8A, BLZF1, TOMM20, CUEDC2, CYRIA, GDF15, NBPF15, SNRPB2, SAA1, LTAP1, M6PR, RAPGEF1, PEMT, VDAC1, AKAP12, SEPHS2, P4HB, ARC, EIF3M, FOXA3, LAIR1, PGAM2, RHOBTB3, SNRPD2, ATP6V1F, TCP1, COX6C, OSMR, MORF4L1, PSMC6, GPC1, LHFPL2, IMP3, KIF4A, EFHD2, SREBF1, RPL6, LRRC75A, ZSWIM7, MT-ND5, CTH, GCNT1, BCL2L1, SDC4, BNIP2, CDKN2A, ATP6AP1, SLC38A1, SELENOF, TNNT1, NIBAN1, IQGAP1, RAB28, DNAJC15, WBP2, SNRPB, RRM2, VAT1, RPS18, MOB1A, PHF5A, GAR1, MRPS18C, SPC25, VAMP4, ENG, PPIG, RAB34, SELENOW, AURKA, PIGP, SEC22B, GMDS, UBE2Q2, MEF2A, SEC14L1, PDE4B, OBSL1, NGRN, IGFBP4, CITED4, LTBP4, GTF2I, STARD7, TFPT, EIF2S3, COX8A, RBM8A, ADAM8, ARHGEF2, ATAD2, HNRNPA0, BUD23, SERPINF1, HOXB2, ADRB2, SSR3, MMADHC, RPS29, MYLIP, PFKFB3, SMARCD3, RABAC1, LY6K, SERPINB9, ADRM1, GALNT18, PPM1G, NBPF11, CKS1B, MTA3, TFPI2, KHDC4, MT-ND4L, RBM42, WTAP, HLA-DMB, NUTF2, PPIC, GNB1, C5orf24, BIRC5, FNDC1, MXRA8, LY6E, CTSA, MAP1LC3A, SARAF, MDFI, CAPS, SNU13, DSP, PLRG1, PAM, PID1, RSL24D1, ALOX5AP, SCARB2, ESF1, DPM1, TACC3, ESD, LMCD1, RBM47, SIK1, VIM, PITPNB, MS4A6A, ATP1A1, RRBP1, TIMM17A, WDR1, ULBP2, RNH1, EPB41L2, BICC1, RNF130, PRKCSH, BCL2A1, MYO10, KCNS3, HOMER3, VMA21, PTGDS, CCS, SEC13, NDUFA12, COMP, TMEM214, PRCP, REEP3, GLT8D1, PDIA4, CEBPB, CUX1, DESI2, TMEM208, NDUFS6, ATP6V1E1, THBS2, LRRC59, NDRG2, PAIP2, UBE2V2, C1orf122, ELOC, IVNS1ABP, TMEM160, RNASE6, YY1AP1, ARID5A, DYNC2I2, CD86, SPNS1, HADH, CALHM6, CHPT1, GNG5, BTG3, AFTPH, CBX1, S100A13, CHCHD10, HP1BP3, VWC2, FGFBP2, TRPV4, KRT14, KCNG1, FPR3, PCNA, FAM234A, CAP1, COL7A1, FCGR1A, PSMA5, MTIF3, WARS1, MICOS13, MPHOSPH8, PRRC2C, PGP, GABARAPL2, SSR4, RARRES2, MYL9, TGFB1I1, RRM1, SPI1, CPNE1, MT-ND3, AAK1, COMMD6, EMILIN1, HSPG2, TAGAP, LCN2, MMP13, ADGRG1, CHAD, TMEM123, CHCHD5, RUNX3, CAST, DIAPH3, FCGRT, GATM, MRPS12, PDLIM2, EVI2B, RASD1, POLR2J, MFAP2, UQCRFS1, HYAL2, TATDN1, MESD, PRRX1, SYNPO, SOX9, P3H2, IFNGR1, TMED3, TMEM256, KDELR3, CCNB2, ITGAV, MYDGF, TPP1, GPX7, CCDC107, SUN1, GDI2, CALD1, IARS1, SLC39A7, RPS26, NOP53, CD163, PTPN18, ARPP19, ASS1, BEND5, YWHAZ, C5AR1, GPRC5C, ARPC2, TPT1, CHSY1, HDAC2, XYLT1, IL6R, MYG1, ANP32E, CREBRF, CDKN2D, TIMP1, MYO1B, CHMP1B, NPL, PIP4P1, FAT1, NOVA1, ARPC3, ERG28, PTTG1, STX10, SFT2D1, SRP9, SCARB1, MBNL1, GPNMB, PTPN1, C1orf162, PDLIM7, CENPN, SNX10, AIMP1, TSPAN4, C11orf24, AAMDC, CDKN3, DEK, CLSPN, FKBP11, ITIH6, HTRA1, CARM1, RNF5, EXTL1, PYGL, CNDP2, TMED10, RAB20, BOC, CDCA8, CHST12, USB1, CREG1, CYCS, CHI3L1, CDC73, CXCR4, OSTC, TVP23B, MTCH1, NDUFAF3, SLC20A1, GIPC1, SLC39A13, PILRA, RPL19, AARS1, PSMC5, ELL2, BCAT1, CREM, CDA, RTL8C, NCF2, EGLN3, RNASE4, CHADL, TUBB2B, APOC1, PARL, LSM2, E2F4, ATN1, BFAR, EIF3K, ARHGAP18, MGMT, CNOT9, CCDC68, TNF, POMC, EXT2, ORMDL2, RCN1, CDV3, RPS14, TPST2, CYRIB, RCN3, H2AJ, HSPE1, CREB3L2, NDFIP1, H2AC25, CORO1C, SQSTM1, RAB7A, EMC9, FKBP3, CD14, ALPL, RPL37, DSC3, AEBP1, NFKB1, GBE1, DDX17, KLF10, DOK2, PDPN, DAP, KRT10, RNF115, ITGB1BP1, COL2A1, STX5, C5orf15, RGS10, HSD17B12, ARG2, PHKG1, AIF1, ZC3H15, CXCL1, PXDC1, ITGA10, MYC, PLA2G2A, LONP1, SLIRP, H1-2, SGO1, DRG2, RUVBL2, SNTA1, MAP2K2, ZNF430, PDE4A, ADAM15, NBPF20, SLX9, GALE, CCT7, PTPRE, SRSF7, WWTR1, PXDN, RPS5, UBE2T, IL1B, PNRC1, ISG20, MEA1, WAS, STX11, RTF1, GPM6B, GSTM3, PMAIP1, MICA, TCF4, SOD1, COL14A1, CFH, TREM2, ATOX1, TMEM134, IQGAP3, PSMB4, CYBRD1, BRD4, CKAP2, SDF2, KHDRBS1, RIPK2, VAMP5, RPL23A, FGF2, CSRNP1, MED19, APH1A, CSDC2, ARL4A, COXFA4L3, HSPA9, SLC16A1, STRAP, RPS27A, HNRNPH1, HMGCS1, USP14, NTRK2, DEPDC1, APMAP, ADK, EDN3, CCND3, SMIM14, NDUFC1, TMEM106C, PIMREG, NID2, PLEKHO1, ZEB2, SEZ6L2, MRC2, FABP3, MCUB, ZNF267, NDUFS8, BRMS1L, SMIM30, BOLA3, POLR2K, PSMD4, DRAP1, RPL30, NFKBIA, SORBS2, MYO9B, SLCO2B1, EIF5B, RPS12, MAN1B1, CCL4, COX6A2, CHMP4B, CMSS1, PIGK, RNASET2, DUSP6, SUMF2, SMIM5, CRELD2, RER1, PCBP2, RNF144A, NDUFB9, ENPP1, RETREG2, LMNB2, FRZB, CAMSAP2, GRPEL1, GET3, TUFM, VKORC1, RFXANK, PPP1R14C, TRIP10, PHLDA3, RHOD, CCL2, SMIM7, ZKSCAN1, SAT2, PIGT, COXFA4, PYGB, NDUFA6, ENY2, PMP2, SGO2, RUNX2, GADD45B, PLS3, MGST3, SYNE2, P3H4, COX7A2L, CASP1, TXNDC17, ELAC2, SNAPC2, HNRNPM, COX17, LCP2, SMC4, B3GAT3, HLA-DRB1, DDOST, LNX1, YJU2B, CDK6, FSTL1, KIF9, C6orf89, CYB5R1, SPON2, HK2, LOXL3, MMP7, LSM7, GDF10, A2M, SCOC, FYB1, INHBA, HMGXB3, FABP4, PRXL2A, REL, FKBP1A, ASPH, MRPS6, CLN8, ADAMTS1, PKM, NUDT1, C1S, MANF, ATP5F1D, IBSP, OSTF1, FBN1, NR1H2, NDC80, ARHGDIA, RAB3GAP2, RPL22, LUM, BIN1, CLU, GLS, TNFAIP8, VMO1, SDR39U1, OGFOD3, RIOK3, PODNL1, ITGA5, TWF2, CD93, TJP1, SCUBE3, SUSD4, RAB11FIP5, SERF2, MYH9, CCDC59, NUSAP1, GSPT1, AATF, SREBF2, ETHE1, PLXND1, ATF5, TTYH3, SLC35B1, PPIL1, SRGN, LIMA1, ABCA1, FKBP4, IMPDH2, FAM177A1, PTMS, S100P, RNF126, SERTAD2, TGM2, TIMM8B, TRIP13, NR4A1, DTWD1, SNX2, CYTIP, RHOG, RPL24, MPG, LARP6, CLIC3, CLEC7A, CD109, SRSF2, CD151, EMC4, LAMTOR2, RB1, CCN6, NCF4, F2R, LYZ, CLIC4, RPL28, RSPRY1, FOXC2, RPL38, TOM1L2, FMNL1, LTC4S, TSC22D4, GEM, NFKBIE, VASP, PSMD11, AGPAT2, ATP1B3, TRPS1, ASAH1, VTI1B, CFL2, KDSR, HTATIP2, AHNAK2, GSTO1, PSMC4, NGEF, OMD, PRPH, KRTCAP2, CENPH, TRAPPC3, RPL10, ZNF22, INTU, ZNF292, PRUNE2, DDX5, CENPK, HLA-DMA, ID2, STK38L, PHACTR1, MMP3, EMC7, GPX8, DSG2, FAP, SYNGR2, TP53I13, TGFB1, STAB1, CTSZ, MSR1, UBQLN1, SLC1A5, MPZL2, PAPOLA, CNPY3, TSC22D3, HNRNPD, IL16, RPS17, BCAR3, NMU, GTF2E2, CHP1, TTLL4, MMP24OS, NLRP1, GMNN
